Source: Rummagene, which extracts columns of genes from supplementary tables. Genes are given as human symbols even where the study used another organism, and not in the table's order.

Genes (5): CXCL1, HLA-DRA, TGFBI, POSTN, GAPDH
Column: ijwh-17-2979.nxml-Table_1-Gene

Paper: PMC12442927
